Gene lists read by software from the paper's tables and supplementary files (Rummagene). Names were converted to human gene symbols, whatever the organism studied; row order is not kept.

Genes (10): IFNAR1 IFNL3 IL10 IL1A IL6 IL6R TLR2 TLR4 TLR7 TLR9
Column: 12881_2020_Article_1044.nxml--Gene
Caption: genotyped SNPs were compared with data from two other populations: Asians and Europeans. Table **4**  Comparison of variant allele frequencies of genotyped SNPs with other populationsTLR2TLR4TLR7TLR9IL-6IL-6RIL-10IL-28BIFNAR1IL-1A

Paper: PMC7247288
